Paper: PMC8202424
Gene lists read by software from the paper's tables and supplementary files (Rummagene). Names were converted to human gene symbols, whatever the organism studied; row order is not kept.

Column: media-5.xlsx-TF_activities-Transcription_Factor
Caption: estimate transcription factor activities by mapping target genes to corresponding transcriptional regulators (Fig. S2d, **Table S5**)  Table S5. Full table of calculated transcription factor activities for comparisons between B.1.1.7, VIC, and IC19
Genes (292): AHR, AR, ARID1A, ARID1B, ARID2, ARID3A, ARNT, ASCL1, ATF1, ATF2, ATF3, ATF4, ATF6, ATF7, BACH1, BACH2, BATF, BCL11A, BCL3, BCL6, BHLHE22, BHLHE40, BMAL1, CDX2, CEBPA, CEBPB, CEBPD, CEBPG, CLOCK, CREB1, CREB3, CREB3L1, CREM, CTCF, CTCFL, CUX1, DNMT3B, DUX4, E2F1, E2F2, E2F3, E2F4, E2F5, E2F6, E2F7, EBF1, EGR1, EHF, ELF1, ELF3, ELF5, ELK1, ELK4, EOMES, EPAS1, ERG, ESR1, ESR2, ESRRA, ETS1, ETS2, ETV1, ETV4, FLI1, FOS, FOSL1, FOSL2, FOXA1, FOXA2, FOXJ2, FOXK2, FOXL2, FOXM1, FOXO1, FOXO3, FOXO4, FOXP1, FOXP2, GABPA, GATA1, GATA2, GATA3, GATA4, GATA6, GATAD1, GFI1B, GLI2, GRHL2, HBP1, HHEX, HIF1A, HINFP, HMBOX1, HNF1A, HNF1B, HNF4A, HNF4G, HOXA9, HOXB13, HSF1, IKZF1, IRF1, IRF2, IRF3, IRF4, IRF9, JUN, JUNB, JUND, KDM5B, KLF1, KLF13, KLF3, KLF4, KLF5, KLF6, KLF9, KMT2A, LEF1, LHX2, LYL1, MAF, MAFB, MAFF, MAFG, MAFK, MAX, MAZ, MBD1, MEF2A, MEF2B, MEF2C, MEIS1, MEIS2, MIER1, MITF, MNT, MTA1, MTA2, MTA3, MXI1, MYB, MYBL2, MYC, MYCN, MYOD1, NANOG, NCOA1, NCOA2, NCOA3, NCOR1, NCOR2, NEUROD1, NFATC1, NFATC2, NFE2, NFE2L1, NFE2L2, NFIC, NFKB1, NFKB2, NFYA, NFYB, NONO, NR1H2, NR1H3, NR2C2, NR2F1, NR2F2, NR2F6, NR3C1, NR4A1, NR5A1, NR5A2, NRF1, ONECUT1, OTX2, PAX5, PAX6, PAX8, PBX2, PBX3, PDX1, PGR, PKNOX1, POU2F1, POU2F2, POU4F2, POU5F1, PPARA, PPARG, PRDM1, PRDM14, PROX1, RARA, RBPJ, RCOR1, REL, RELA, RELB, REST, RFX1, RFX2, RFX5, RFXANK, RFXAP, RUNX1, RUNX2, RUNX3, RXRA, SIX2, SIX5, SMAD1, SMAD2, SMAD3, SMAD4, SMAD5, SMARCC2, SNAI2, SNAPC4, SOX10, SOX11, SOX13, SOX2, SOX6, SOX9, SP1, SP2, SP3, SP4, SPI1, SPIB, SREBF1, SREBF2, SRF, SSRP1, STAT1, STAT2, STAT3, STAT4, STAT5A, STAT5B, STAT6, TAF1, TAL1, TBP, TBX21, TBXT, TCF12, TCF25, TCF3, TCF4, TCF7, TCF7L2, TEAD1, TEAD2, TEAD4, TFAP2A, TFAP2C, TFAP4, TFDP1, TGIF2, THAP1, THAP11, TP53, TP63, TP73, TWIST1, UBTF, USF1, USF2, VDR, WT1, XBP1, YY1, ZBED1, ZBTB11, ZBTB33, ZBTB7A, ZEB1, ZEB2, ZFX, ZKSCAN1, ZNF143, ZNF217, ZNF24, ZNF263, ZNF274, ZNF384, ZNF592, ZNF639, ZNF740

Column: media-4.xlsx-Sheet1-Kinase
Caption: to estimate kinase activities for 191 kinases based on regulation of their known substrates37,38 (**Table S4**)  Table S4. Full table of calculated kinase activities for comparisons between B.1.1.7, VIC, and IC19
Genes (297): AAK1, ABL1, ABL2, AKT1, AKT2, AKT3, ALK, ARAF, ATM, ATR, AURKA, AURKB, AURKC, AXL, BCKDK, BCR, BLK, BMX, BRAF, BRSK1, BRSK2, BTK, BUB1, CAMK1, CAMK2A, CAMK2B, CAMK2D, CAMK2G, CAMK4, CAMKK1, CAMKK2, CDC42BPA, CDC7, CDK1, CDK11B, CDK12, CDK14, CDK16, CDK17, CDK19, CDK2, CDK3, CDK4, CDK5, CDK6, CDK7, CDK8, CDK9, CHEK1, CHEK2, CHKA, CHUK, CILK1, CLK1, CLK2, CSF1R, CSK, CSNK1A1, CSNK1A1L, CSNK1D, CSNK1E, CSNK2A1, CSNK2A2, DAPK1, DAPK2, DAPK3, DYRK1A, DYRK1B, DYRK2, DYRK3, EEF2K, EGFR, EIF2AK2, EPHA2, EPHA3, EPHB1, ERBB2, ERBB3, ERBB4, ERN1, FER, FES, FGFR3, FGFR4, FGR, FLT3, FLT4, FRK, FYN, GRK1, GRK2, GRK5, GRK6, GSK3A, GSK3B, HCK, HIPK1, HIPK2, HIPK3, IGF1R, IKBKB, IKBKE, ILK, INSR, IRAK1, JAK1, JAK2, JAK3, KSR1, LATS1, LATS2, LCK, LIMK1, LIMK2, LMTK2, LRRK1, LRRK2, LYN, MAP2K1, MAP2K2, MAP2K3, MAP2K4, MAP2K6, MAP2K7, MAP3K1, MAP3K10, MAP3K11, MAP3K12, MAP3K14, MAP3K2, MAP3K20, MAP3K21, MAP3K3, MAP3K5, MAP3K6, MAP3K7, MAP3K8, MAP4K3, MAP4K4, MAP4K5, MAPK1, MAPK10, MAPK11, MAPK12, MAPK13, MAPK14, MAPK15, MAPK3, MAPK6, MAPK7, MAPK8, MAPK9, MAPKAPK2, MAPKAPK3, MAPKAPK5, MARK1, MARK2, MARK3, MARK4, MASTL, MELK, MERTK, MET, MKNK1, MKNK2, MOS, MST1R, MTOR, MYLK, NEK2, NEK6, NEK9, NLK, NME1, NTRK1, NTRK2, NUAK1, NUAK2, OXSR1, PAK1, PAK2, PAK3, PAK4, PAK5, PAK6, PBK, PDGFRA, PDK1, PDK2, PDK3, PDK4, PDPK1, PEAK1, PGK1, PHKG1, PIK3CA, PIK3CB, PIM1, PIM2, PIM3, PINK1, PKM, PKMYT1, PKN1, PKN3, PLK1, PLK2, PLK3, PLK4, PNCK, PRAG1, PRKAA1, PRKAA2, PRKACA, PRKACB, PRKACG, PRKCA, PRKCB, PRKCD, PRKCE, PRKCG, PRKCH, PRKCI, PRKCQ, PRKCZ, PRKD1, PRKD2, PRKDC, PRKG1, PRKG2, PRRT2, PTK2, PTK2B, PTK6, PTK7, RAF1, RET, RIPK1, RIPK3, RIPK4, ROCK1, ROCK2, ROS1, RPS6KA1, RPS6KA2, RPS6KA3, RPS6KA4, RPS6KA5, RPS6KB1, RPS6KB2, SCYL1, SGK1, SGK2, SGK3, SIK1, SIK2, SIK3, SMG1, SRC, SRPK1, SRPK2, STK10, STK11, STK25, STK26, STK3, STK38, STK38L, STK39, STK4, SYK, TAF1, TAOK1, TAOK2, TAOK3, TBK1, TESK1, TESK2, TGFBR1, TNIK, TNK2, TRPM7, TTBK1, TTK, UHMK1, ULK1, ULK2, VRK1, WEE1, WEE2, WNK1, WNK2, WNK3, WNK4, YES1, ZAP70, ZHX2

Column: media-3.xlsx-RNA_ISGs-Gene_Name
Caption: and protein abundance datasets using a predefined set of ISGs36 (detailed in the Methods, **Table S3**)  Table S3. Fold changes and p-values for interferon stimulated genes from RNAseq and abundance proteomics datasets (i.e. Figures 2c–d)
Genes (47): ADAR, CCL2, CD274, CMPK2, CXCL10, DDX60, DDX60L, DHX58, EIF2AK2, EPSTI1, HERC6, IFI16, IFI27, IFI35, IFI44, IFI44L, IFI6, IFIH1, IFIT1, IFIT2, IFIT3, IFIT5, IFITM1, IFNB1, IL6, IRF7, ISG15, ISG20, LGALS9, MX1, MX2, OAS1, OAS2, OAS3, OASL, PARP12, PARP14, RIGI, RSAD2, RTP4, SAMD9L, SP110, STAT1, STAT2, TRIM21, UBE2L6, USP18

Column: media-3.xlsx-AB_ISGs-Gene_Name
Genes (34): ADAR, CMPK2, DDX60, DHX58, EIF2AK2, IFI16, IFI27, IFI35, IFI44, IFI44L, IFIH1, IFIT1, IFIT2, IFIT3, IFIT5, ISG15, ISG20, LGALS9, MX1, MX2, OAS1, OAS2, OAS3, OASL, PARP12, PARP14, RIGI, RSAD2, SP110, STAT1, STAT2, TRIM21, UBE2L6, USP18
